Source: Rummagene, which extracts columns of genes from supplementary tables. Genes are given as human symbols even where the study used another organism, and not in the table's order.

Genes (13): GALNT6, ST3GAL3, ST6GAL1, B4GALT1, ST3GAL1, GCNT4, MGAT1, GCNT1, ST6GALNAC1, B3GNT6, GCNT3, MGAT2, C1GALT1
Column: mmc1.docx-0-Gene_name
Caption: Multimedia component 1

Paper: PMC6454061
